Paper: PMC5467493 (part 4 of 4)
Source: Rummagene, which extracts columns of genes from supplementary tables. Genes are given as human symbols even where the study used another organism, and not in the table's order.

Column: MOL2-11-696.nxml--Gene_name
Caption: at least fivefold over the background with a significance of P < 0.003. Table **1**  Identification of several genes considered to have p53 bound to the promoter in ChIP seq and that are up‐regulated in RNA seq in vivo. P‐value < 0.003 with an FDR < 0.02CCNB1MTG1BADKIF3ACHK1ENO1EIF3KCCNB2HAT1BCL6Nanog
Genes (16): PIM1, EGFR, ABL1, ALDH1A1, BCL10, HEY1, PC, CCNE1, FLT4, ANAPC4, NDUFA2, DNMT3B, APC, AXL, KIF2A, CHEK1

Column: MOL2-11-696.nxml--Unnamed_2
Genes (15): MAPK1, CREB1, CTNNB1, AXL, AURKB, CCNB1, DNMT3B, BAX, KIF2C, IGF1R, NDUFA3, CCNA2, AVEN, EZH2, AKT1

Column: MOL2-11-696.nxml--Unnamed_3
Genes (10): MTG1, KIF3A, HAT1, CCNB2, BAD, EIF3K, ENO1, CHEK1, CCNB1, BCL6
